Source: Rummagene, which extracts columns of genes from supplementary tables. Genes are given as human symbols even where the study used another organism, and not in the table's order.

Genes (9): CLDND1, CHAF1B, LRRN3, CYP4F22, COLGALT2, P2RY6, THEM4, IL2RA, GPR15
Column: 13148_2021_1208_MOESM1_ESM.docx-6-Gene
Caption: We found a total of **1**  Additional file 1. Table S1. Quality control and alignment of WGBS. Table S2. Quality control and alignment of RNA-seq. Table S3. Sample characteristics of cytokine. Table S4. Genome-wide significant SM-DMRs (Top10). Table S5. KEGG pathway enrichment analysis of Hypermethylated DMRs-related gene (Top 15 pathways). Table S6. KEGG pathway enrichment analysis of Hypomethylated DMRs-related gene (Top 15 pathways). Table S7. Genome-wide significant DEGs (Top10). Table S8. Hyper- and Hypo-DMGs with FDR < 0.05. Table S9. DEGs with FDR < 0.05. Table S10. 148 DMR-DEG pairs. Table S11. KEGG pathway enrichment analysis of common genes in methylation and mRNA datasets. Table S12. Difference in blood cytokine between smokers and nonsmokers

Genes (59): TAF4, ARID4A, DLGAP2, SLC37A1, CRKL, JAG2, RFPL3, MYO5C, ATP9B, NLGN1, DDOST, TDRD12, SGCD, TCF20, SEMA5A, RBPJ, TSPAN32, PPP2R5E, FBP1, LATS2, DLG2, LEMD1, CLDND1, CNGA3, COL13A1, MCF2L2, PCYT1A, PHACTR3, AHRR, NUBPL, HHEX, RAB8A, DRC11, CPOX, CLDN11, OSGIN1, B3GNT5, CDH7, EFR3B, SMOC2, FMC1-LUC7L2, LRRC27, PLCB1, INSR, DAZL, UTF1, STK32C, ARHGEF7, LUC7L2, MIGA1, SDK1, VDR, TLK2, CLYBL, ESRRG, SLC51A, MYOM1, ATP6V0A2, PDE11A
Column: 13148_2021_1208_MOESM1_ESM.docx-7-Gene_ID

Genes (60): EFR3B, DAZL, CLDND1, SDK1, CNGA3, RFPL3, NLGN1, CYFIP1, MYO5C, DLGAP2, STK32C, SGCD, RAB8A, COL13A1, TCF20, PCYT1A, SLC51A, B3GNT5, LATS2, ATP6V0A2, UTF1, MCF2L2, SEMA5A, ATP9B, CDH7, SMOC2, SLC37A1, MYOM1, TSPAN32, OSGIN1, CLDN11, CRKL, FMC1-LUC7L2, TAF4, CLYBL, LEMD1, LRRC27, PHACTR3, PDE11A, HHEX, TDRD12, INSR, DRC11, DLG2, ESRRG, DDOST, CPOX, TLK2, ARHGEF7, NUBPL, PPP2R5E, JAG2, ARID4A, PLCB1, RBPJ, MIGA1, FBP1, AHRR, VDR, LUC7L2
Column: 13148_2021_1208_MOESM1_ESM.docx-7-Gene_name

Genes (25): CASK, PODN, IL2RA, CHAF1B, GGACT, GPR15, SEMA6B, LYNX1, P2RY6, TTC38, COLGALT2, EDA, DUSP5, CLDND1, LEF1, CTTNBP2, CD200R1, THEM4, CYP4F22, LRRN3, CROCC2, CD28, CD38, CAMK4, LMO7
Column: 13148_2021_1208_MOESM1_ESM.docx-8-Gene_ID

Genes (24): P2RY6, GPR15, THEM4, TTC38, LMO7, CD38, PODN, CAMK4, EDA, CTTNBP2, COLGALT2, SEMA6B, IL2RA, LRRN3, CYP4F22, LEF1, CHAF1B, CD200R1, CASK, CD28, GGACT, DUSP5, CLDND1, LYNX1
Column: 13148_2021_1208_MOESM1_ESM.docx-8-Gene_name

Genes (144): USP43, PDE4A, RAB35, TLE2, LDLR, CDK14, FLT1, BYSL, ADAP1, ST6GALNAC6, BOLA3, ADGRB2, MTHFD2L, PPM1L, POLQ, ABLIM1, CAPN15, KNDC1, CASP6, LETM1, AHRR, TGFBR3, C8orf44-SGK3, CACNB4, TPST2, PID1, TIMD4, CNTNAP2, BCL11B, PLXND1, MYOM1, EFR3B, VPS53, GAK, FCGR3A, AGAP3, IL2RA, CDCP1, TSHZ2, RASGRF2, CTBP1, RINT1, DPP4, LZTR1, KEAP1, MCF2L2, DDOST, MGAT3, SLC12A1, FBLN7, AGAP1, ZBTB20, CETP, COL13A1, RTEL1, KLHL6, PEDS1, ABHD17A, GARRE1, ANK3, PLEKHF1, TOP3A, IGSF9B, CTBP2, PIEZO1, NR3C2, GFI1, SLC4A1, PEX26, TRAF7, SLC38A10, ZFYVE9, CLEC10A, USP44, RAD51B, SASH1, OBSL1, COL4A3, CLDND1, MYOF, TMEM65, PDE3B, SCD5, B3GNT2, HSPA5, MED20, TFIP11, ABCA2, ACOT7, LRRN3, GPER1, SH2B3, SIL1, PRR5, TIMM50, KIF9, FOXP1, APEH, FAM53B, RAP1GAP2, PLBD2, ZBTB7A, RCN1, GRAMD4, PDXK, PCDHGC5, IL2RB, FIBP, GALNT2, MAP2K6, ZAP70, CUX2, FCGR2C, CTXN2, JAKMIP1, OSBPL10, TCF25, CEP83, HTRA4, TSPAN18, GPR160, TONSL, PCDH1, EBF1, METRNL, WNT7A, DDX23, ZNF506, EPHA4, RAD9A, NDUFB2, ALOX15B, ZDBF2, DIP2C, EFNA5, AKT3, TBC1D2B, CFH, MAN1C1, RAP2A, CMKLR1, SLC16A10, ITPA, PDIA4
Column: 13148_2021_1208_MOESM1_ESM.docx-9-Predicted_target_Gene

Genes (15): CXCL10, IL1RN, IL10, IL4, IL15, CCL2, IL5, IL6, CCL5, IL7, IL13, IL2, IL17A, IL9, VEGFA
Column: 13148_2021_1208_MOESM1_ESM.docx-11-Cytokine

Genes (21): PLEKHF1, HTRA2, GPR160, LLGL2, SLAMF7, SIDT2, RAD9A, ZNF282, SIRAL1, ZNF506, ZNF793, DDX23, AHRR, EPHA4, TTC38, TAGLN, CLDND1, RGS3, TGFBR3, AUP1, CMKLR1
Column: 13148_2021_Article_1208.nxml--Unnamed_4
Caption: categories according to the directions of DNA methylation and gene expression relative to nonsmokers: **3**  Methylation and expression correlation analysisDirection (smokers–nonsmokers)CMKLR1EPHA4AUP1DDX23FAM118BHTRA2IGLV5-52PLEKHF1SIDT2SLAMF7TAGLNTGFBR3AHRRCLDND1GPR160ZNF506ZNF793LLGL2RAD9ARGS3TTC38ZNF282

Paper: PMC8662854
